Paper: PMC9309992
Source: Rummagene, which extracts columns of genes from supplementary tables. Genes are given as human symbols even where the study used another organism, and not in the table's order.

Column: 41568_2022_Article_491.nxml--Molecular_target
Caption: cell line that can be expanded ex vivo to achieve large cell numbers38 (Table **1**)  Clinical studies investigating CAR-engineered NK cell therapy productsCD7CD19CD20CD22CD19/CD22CD33CD33/CLL1CD70BCMACD38/SLAMF7NKG2D ligandsMuc1HER2PSMAMesothelinCD276ROBO1PDL1PDL1/PD1Oncofetal trophoblast glycoprotein (5T4)SARS-CoV-2 S protein; NKG2D ligands
Genes (11): CD274, CD276, ERBB2, CD70, CD22, TNFRSF17, CD19, CD7, ROBO1, FOLH1, CD33
